Paper: PMC11848624
Gene lists read by software from the paper's tables and supplementary files (Rummagene). Names were converted to human gene symbols, whatever the organism studied; row order is not kept.

Column: ADVS-12-2413674-s002.xlsx-Proteins-Gene_names
Genes (498): NDUFS8, HSPB1, UGT1A9, TNPO1, PGD, RPS10, MAT2A, SRSF3, MCM3, FAU, GSTP1, ALDH7A1, LONP1, HMGB1, H1-2, SERPINB1, CCT8, RAB10, H1-10, PABPC3, GRPEL1, RBM39, TXN, CCT6A, TRAP1, DTD1, GDI1, PHGDH, RPL10A, CCT2, SFPQ, EIF2S1, EIF3H, MDH2, MGST3, H2BC21, EIF3B, FCRL5, CCT5, PRPF40A, SAR1A, SEPTIN2, POTEE, XPNPEP3, PRDX1, HYOU1, ASS1, RPL36A, HDAC1, MTHFD2, SLC25A11, GARS1, PSMD2, HPRT1, VCL, SERPINH1, UBA1, YWHAZ, ANP32A, TRA2B, ARHGDIA, EEF1A1, SLC12A2, LDHA, TARDBP, CS, PABPN1, NASP, LGALS3, RPL24, HSPE1, GAPDH, TKT, ANXA5, RBBP7, HNRNPA3, YWHAQ, RPL36AL, SSB, RPL13, HNRNPU, HSPH1, TRIM21, PSMB4, CALR, YWHAB, TUBB3, MOGS, SFXN1, RPL36, ARF4, TAF15, U2AF2, HNRNPAB, XRCC6, MAP4, PPA1, STIP1, ERLIN2, DPYSL2, COPA, CHLSN, ANXA3, S100A11, NPM3, PCBP2, RPS3A, ITGB1, ATAD3B, TPI1, EEF1G, RPL6, PFN1, DHX15, RPL32, HNRNPA2B1, TMPO, MDH1, PSMB2, TUBA1C, LDHB, YWHAH, CTNNA1, APRT, ALDOA, SLC25A10, HSPA8, CAD, IMPDH2, TUBA1B, COPG1, ACO2, IDH1, FLG2, TUBA4B, PCK2, RANBP1, RPS14, NUCLEOLIN, EIF4A1, RPLP2, FUBP1, PTGES3, RPLP0, LSM4, XRCC5, SHMT2, ATP1A1, GART, IMMT, MRPL49, IARS1, BCAP31, LASP1, HNRNPM, UBE2D3, TALDO1, EEF2, NONO, GSTO1, SURF4, GNA12, VAPA, VDAC2, TRIM28, LMNA, TOP1, RPL3, PARP1, PUF60, MTDH, ISG15, PAFAH1B3, RPL29, GANAB, RPL23, HNRNPD, RPL17, ANXA2, UGDH, RPL8, PTMA, PKM, EIF3L, KRR1, PARK7, TOMM22, VDAC1, PDIA3, TIMM50, C1orf35, SRSF6, HSD17B10, ILF2, RAB5C, BLVRB, H1-0, HSPA4, THRAP3, ALDH1B1, VN1R5, CALM3, HMGN3, ATXN2L, CCT7, CPSF6, DHX9, BOP1, CALU, MCM6, EIF5B, ABCD3, PSMA7, TUBB, PPIA, LARP1, CTNNB1, CCT4, SRSF1, HNRNPH1, OCIAD2, RNH1, AHCY, PHB2, PSMA6, RAP1B, GLUD1, PTBP2, RTRAF, HMGN1, LRRC59, HRNR, ATP5F1B, BCLAF1, HSPD1, H2AC20, EIF4A3, RPSA, ACTN2, RPL5, CFL1, ALDH3A1, NIPSNAP1, RPS3, PRDX3, RAB11A, RPS26, DDX3X, HSPA9, RAD23B, ACTA1, H1-5, DDX39B, ETFA, APOL5, TXNDC5, AHSG, PSME1, ENO1, LUC7L3, PRDX6, HSPA1A, TUBB4B, NQO1, RPL35, MARCKSL1, FKBP4, CANX, NUDC, VARS1, TACC2, PSMA5, ENO3, PTMS, EPRS1, TFRC, RPS20, HMGA1, AHNAK, RPS2, GPI, CNTNAP4, API5, NME1, ALDH18A1, FLNA, MYBBP1A, ASNS, ACTG1, COPS5, ALB, PGK1, CLTC, EIF2S3, EIF2AK2, FARSA, DIRAS2, CYB5B, NACA, RPL7, MATR3, PSPH, EMG1, EIF6, ILF3, ARF3, PDIA4, PSMA2, PDCD6IP, EWSR1, RAN, PRPF38B, CSE1L, HNRNPA1, TMED10, HSP90B1, GOLT1B, RPS27A, RPL19, RPL22, APEX1, EIF3A, IPO5, ESYT1, DCD, HSPA5, RAB1A, YWHAE, ELOB, MARCKS, RTN4, CYCS, DDX17, RPL31, RPS16, FLII, ATP5F1A, KIF5A, ACTN4, ERGIC1, ABCF1, RPLP1, RPS4X, NAA16, PSMA1, CLTA, SLC7A5, RPS13, YWHAG, PPIB, PSMA3, ETFB, JUP, BSG, SRSF2, RPS24, CCT3, EIF5A, RPS9, SUB1, RPL4, PGAM1, SERBP1, EBNA1BP2, SARS2, KHSRP, HNRNPL, WARS1, C1QBP, PSMB6, FASN, PSAT1, SLC25A3, SSBP1, SLC1A5, CKAP4, HNRNPH3, PSMB3, PSMB1, HSP90AA1, PSMD1, RAB14, MARS1, SLC25A5, SRRM2, CUL4B, TARS1, LLPH, PRKCSH, HSP90AB1, RNASE4, RPN2, IDH3A, GFPT1, CAP1, PAFAH1B2, VCP, SNRPB2, ERH, YARS1, HNRNPK, CPNE8, RPS19, YBX1, RPS7, SNRPB, KPNB1, SYNCRIP, RPS25, TUFM, MT-CO2, NUDT21, RTCB, RPL23A, ELAVL1, ANXA1, HADHB, RPS8, RBMX, P4HB, DLST, ERP29, PRDX2, TRIP12, SFN, RPL7A, SDHB, FH, USP14, SNRNP70, NPM1, RBM14, RPL13A, EEF1D, RPL27, RPL26, OLA1, RPL14, PGRMC1, LMNB1, PDIA6, EZR, RPL10, RPL12, G6PD, PAICS, RANBP6, LYAR, STOML2, SET, GOT2, DPY30, GSTM3, PRPF8, LRPPRC, DSP, U2AF1, UQCRC2, SLC25A6, TPM4, RUVBL2, SART1, H3-3A, RCN1, ERLIN1, LUC7L2, RPL18, UBXN1, DDX21, EIF3I, CTNND1, RPL11, PRDX5, PTBP1, RACK1, TCP1, HNRNPF, RPL27A, CAND1, EIF3F, NAP1L1, NUMA1, RPN1, KARS1, EPHX1, PHB1, RPS18, ANXA11, EIF4B, ECHS1, HNRNPC, SLC3A2, SRP72, TSN, PSMD5, PA2G4, CDC42, MCM5
